Source: Rummagene, which extracts columns of genes from supplementary tables. Genes are given as human symbols even where the study used another organism, and not in the table's order.

Genes (769): A1BG A2M ABCA2 ABHD14A ACTA1 ACTB ACVR1B ACYP2 ADA2 ADAM11 ADAM15 ADAM22 ADAM9 ADAMTS1 ADAMTS4 ADGRB1 ADGRB2 ADGRL1 ADGRL3 ADIPOQ AEBP1 AFM AGA AGRN AGT AHCY AHSG ALCAM ALDOA ALDOC AMBP ANG ANPEP AP2B1 APCS APLP1 APLP2 APOA1 APOA2 APOA4 APOB APOC1 APOC2 APOC3 APOD APOE APOF APOH APOL1 APOM APP ART3 ASAH1 ASPH ATP1B1 ATP6AP1 ATP6AP2 ATRN AXL AZGP1 B2M B3GALNT1 B3GNT2 B4GALT1 B4GAT1 BASP1 BCAN BCHE BGN BPNT2 BSG BTD C16orf89 C1QA C1QB C1QC C1R C1RL C1S C2 C3 C4A C4B C4BPA C5 C6 C7 C8A C8B C8G C9 CA10 CA2 CA4 CACHD1 CACNA2D1 CACNA2D2 CACNA2D3 CADM1 CADM2 CADM3 CADM4 CALB1 CALR CALY CAMK2A CAMK2B CAMK2D CANT1 CAPG CARTPT CBLN1 CBLN3 CBLN4 CBR1 CCK CCL14 CCN2 CD109 CD14 CD163 CD248 CD44 CD55 CD59 CD5L CD9 CD99L2 CDH11 CDH13 CDH15 CDH2 CDH4 CDH5 CDH6 CDH7 CDH8 CEL CELSR2 CEMIP CFB CFD CFH CFHR1 CFHR2 CFI CFL1 CFP CGREF1 CHGA CHGB CHI3L1 CHI3L2 CHL1 CHRD CHRDL1 CHST10 CHST15 CKB CLEC11A CLEC3B CLIC1 CLIC4 CLN5 CLSTN1 CLSTN3 CLU CNDP1 CNTFR CNTN1 CNTN2 CNTN3 CNTN4 CNTN6 CNTNAP2 CNTNAP4 COCH COL14A1 COL15A1 COL18A1 COL1A1 COL1A2 COL3A1 COL4A2 COL4A5 COL6A1 COL6A2 COL6A3 COLEC12 COMP COTL1 CP CPB2 CPE CPN1 CPN2 CPQ CPVL CR1 CRP CRTAC1 CSF1 CSF1R CSPG4 CST3 CST6 CSTB CTBS CTSB CTSC CTSD CTSF CTSH CTSL CTSO CTSS CTSZ CUTA CXCL12 CXCL16 CYCS CYTL1 DAG1 DBI DCC DCN DDAH1 DDR1 DEFA3 DGCR2 DKK3 DNER DPP6 DPP7 DSC2 DSG2 DSP DYNLL2 ECM1 ECM2 ECRG4 EFCAB14 EFEMP1 EFEMP2 EFNA1 EFNA3 EFNA5 EFNB1 EFNB2 ELN ENDOD1 ENO1 ENO2 ENPP2 EPHA10 EPHA4 EPHA7 EPHB6 ERAP1 ESAM ESD EXT2 EXTL2 F10 F11 F12 F13A1 F13B F2 F5 F9 FABP3 FABP5 FAIM2 FAM20C FAM3C FAT2 FBLN1 FBLN2 FBLN5 FBLN7 FBN1 FCGBP FCGR2A FCGR3A FETUB FGA FGB FGFR1 FGFR2 FGFR3 FGG FGL2 FLNA FMOD FN1 FOLR1 FRRS1L FRZB FSCN1 FSTL1 FSTL3 FSTL4 FSTL5 FUCA1 FUCA2 GAA GALNT10 GALNT13 GALNT18 GALNT2 GALNT6 GALNT7 GANAB GAP43 GAPDH GAS6 GASK1B GC GDA GDF11 GDI1 GFAP GFRA2 GGH GLOD4 GLRX GM2A GNAI2 GNPTG GOLIM4 GOLM1 GOT1 GPC1 GPI GPLD1 GPNMB GPR37 GPR37L1 GPX3 GRB2 GRIA4 GRN GSN GSTO1 GSTP1 H2AC14 H3-3A HABP2 HAVCR2 HBA1 HBB HEG1 HEXA HEXB HGFAC HLA-A HLA-C HP HPR HPRT1 HPX HRG HS6ST3 HSP90AB1 HSP90B1 HSPA13 HSPA5 HSPA6 HSPA8 HSPG2 HTRA1 HYAL1 HYOU1 ICAM2 ICAM5 ICOSLG IDS IFI30 IGF2 IGFALS IGFBP2 IGFBP3 IGFBP4 IGFBP5 IGFBP6 IGFBP7 IGLL5 IGSF21 IGSF8 IL1RAP IL6ST IMPA1 ISLR ITIH1 ITIH2 ITIH3 ITIH4 ITIH5 ITM2B ITM2C KHSRP KIAA0319L KIF20B KIT KLK11 KLK6 KLKB1 KNG1 L1CAM LAMA2 LAMA5 LAMB1 LAMB2 LAMC1 LAMP1 LAMP2 LBP LCAT LCN2 LCP1 LDHA LDHB LFNG LGALS1 LGALS3 LGALS3BP LGMN LINGO1 LMAN1 LMAN2 LRG1 LRP1 LRP11 LRRC4B LSAMP LTBP1 LTBP2 LTBP4 LUM LY6H LYVE1 LYZ MAG MAN1A1 MAN1C1 MAN2A1 MAN2A2 MANBA MANEAL MANSC1 MASP1 MCAM MDGA1 MDH1 MEGF10 MEGF8 MFAP4 MFGE8 MGAT1 MGP MIF MINPP1 MLEC MMP14 MMP2 MOG MRC1 MRC2 MSLN MSN MST1 MYDGF MYH9 MYOC NAGLU NAXE NBL1 NCAM1 NCAM2 NCAN NDRG2 NDRG4 NECTIN1 NEDD8 NEGR1 NELL2 NEO1 NFASC NICOL1 NID1 NID2 NLGN1 NPC2 NPDC1 NPEPPS NPTN NPTX1 NPTX2 NPTXR NRCAM NRN1 NRP1 NRP2 NRXN1 NRXN2 NRXN3 NSF NTM NTNG1 NTRK2 NTRK3 NUCB1 NUCB2 NUTF2 OAF OGN OLFM1 OLFML3 OMD OMG OPCML ORM1 ORM2 OSCAR P4HB PAM PAPLN PARK7 PCDH1 PCDH10 PCDH17 PCDH7 PCDH9 PCDHAC2 PCDHGC3 PCDHGC5 PCMT1 PCOLCE PCSK1 PCSK1N PCSK2 PDGFA PDGFB PDIA3 PDIA4 PDIA6 PDYN PEA15 PEBP1 PEBP4 PENK PFN1 PGAM1 PGK1 PGLS PGLYRP2 PGM1 PI16 PIK3IP1 PITHD1 PKM PLD3 PLD4 PLG PLOD1 PLTP PLXDC1 PLXDC2 PLXNB2 PNOC PODXL2 POMGNT1 PON1 PPIA PPIB PPIC PRCP PRDX1 PRDX2 PRDX6 PRELP PRG4 PRKCSH PRNP PROC PROCR PROS1 PROZ PRRT3 PSAP PSAT1 PTGDS PTN PTPRD PTPRF PTPRG PTPRJ PTPRK PTPRN PTPRN2 PTPRS PTPRZ1 PVALB PVR QDPR QPCT QSOX1 QSOX2 RARRES2 RBM10 RBM5 RBP4 RELN RELT RGMA RGMB RIDA RNASE1 RNASE4 RNASE6 RNASET2 RNF123 RNPEP ROBO1 ROBO4 RPS27A RPS4X RTBDN RTN4R RTN4RL2 S100A6 S100B SAA4 SAMHD1 SCG2 SCG3 SCG5 SCRG1 SDCBP SDF4 SEH1L SELENBP1 SELENOP SELL SEMA3B SEMA3G SEMA4B SEMA6A SEMA6D SEMA7A SERPINA1 SERPINA10 SERPINA3 SERPINA4 SERPINA5 SERPINA6 SERPINA7 SERPINB1 SERPINB6 SERPINC1 SERPIND1 SERPINE2 SERPINF1 SERPINF2 SERPING1 SERPINI1 SEZ6 SEZ6L SEZ6L2 SFRP4 SGCE SH3BGRL SH3BGRL3 SH3BP2 SHBG SHISA5 SHISA6 SIAE SIGLEC14 SIRPA SKP1 SLC39A10 SLC39A12 SLC3A2 SLIT1 SLITRK1 SLITRK4 SLITRK5 SLPI SMOC1 SNED1 SOD1 SOD2 SOD3 SORCS3 SORL1 SPARC SPARCL1 SPINT2 SPOCK1 SPOCK2 SPOCK3 SPON1 SPP1 SPTA1 SPTBN4 SSC5D ST6GAL2 ST6GALNAC1 STC2 STX12 SULF2 SUSD5 SYNE2 TAGLN TALDO1 TCN2 TF TFRC TGFBI TGFBR3 TGOLN2 THBS2 THBS4 THY1 TIMP1 TIMP2 TKT TMED7 TMEM132A TMEM132C TMEM132D TMSB4X TNC TNFRSF12A TNFRSF21 TNR TNXB TPI1 TPP1 TREM2 TTN TTR TUBA1C TWSG1 TXN TYRO3 UNC5C VASN VCAM1 VCAN VCL VGF VIM VSIG4 VSTM2A VSTM2B VTN VWF WBP2 WFDC2 WFIKKN2 XYLT1 YWHAB YWHAE YWHAG YWHAZ ZGRF1
Column: vdaf046_suppl_supplementary_tables_s3.xlsx-baseline_post_unmatched-gene

Genes (757): A1BG A2M ABCA2 ABHD14A ACTA1 ACTB ACYP2 ADA2 ADAM11 ADAM15 ADAM22 ADAM9 ADAMTS1 ADAMTS4 ADAMTS8 ADGRB2 ADGRL1 ADGRL3 AEBP1 AFM AGRN AGT AHCY AHSG AKR1B1 ALCAM ALDOA ALDOC AMBP ANG ANPEP AP2B1 APCS APLP1 APLP2 APOA1 APOA2 APOA4 APOB APOC1 APOC2 APOC3 APOD APOE APOF APOH APOL1 APOM APP AQP4 ART3 ASAH1 ASPH ATP1A1 ATP1B1 ATP6AP1 ATP6AP2 ATRN AXL AZGP1 B2M B3GALNT1 B3GNT2 B4GALT1 B4GAT1 BASP1 BCAN BCHE BGN BPNT2 BSG BTD C16orf89 C1QA C1QB C1QC C1QTNF4 C1R C1RL C1S C1orf56 C2 C3 C4A C4B C4BPA C5 C6 C7 C8A C8B C8G C9 CA1 CA10 CA2 CA4 CACHD1 CACNA2D1 CADM1 CADM2 CADM3 CADM4 CALB1 CALR CALY CAMK2A CAMK2B CAMK2D CANT1 CAPG CARTPT CBLN1 CBLN3 CBLN4 CBR1 CCK CCL14 CCN2 CD14 CD163 CD248 CD44 CD55 CD59 CD5L CD9 CD99L2 CDH11 CDH13 CDH15 CDH2 CDH4 CDH5 CDH6 CDH7 CDH8 CEL CELSR2 CEMIP CFB CFD CFH CFHR1 CFHR2 CFHR3 CFI CFL1 CFP CGREF1 CHGA CHGB CHI3L1 CHI3L2 CHL1 CHRD CHRDL1 CHST15 CKB CLEC11A CLEC3B CLIC1 CLN5 CLSTN1 CLSTN3 CLU CNDP1 CNTFR CNTN1 CNTN2 CNTN4 CNTN6 CNTNAP2 CNTNAP4 COCH COL14A1 COL15A1 COL18A1 COL1A1 COL1A2 COL3A1 COL4A2 COL4A5 COL6A1 COL6A3 COLEC12 COMP CORO1A COTL1 CP CPB2 CPE CPN1 CPN2 CPQ CPVL CRP CRTAC1 CSF1 CSF1R CSPG4 CST3 CSTB CTBS CTSB CTSC CTSD CTSF CTSH CTSL CTSO CTSS CTSZ CUTA CXCL12 CXCL16 CYCS CYTL1 DAG1 DBI DCC DCN DDAH1 DDR1 DEFA3 DGCR2 DKK3 DNER DPP6 DPP7 DSC2 DSP DYNLL2 ECM1 ECM2 ECRG4 EFCAB14 EFEMP1 EFEMP2 EFNA1 EFNA3 EFNA5 EFNB1 EFNB2 EFNB3 ELN ENDOD1 ENO1 ENO2 ENPP2 EPHA4 EPHA7 EPHB6 ESAM ESD EXT2 EXTL2 F10 F11 F12 F13A1 F13B F2 F5 F9 FABP5 FAIM2 FAM20C FAM3C FAT2 FBLN1 FBLN2 FBLN5 FBLN7 FBN1 FCGBP FCGR2A FCGR3A FETUB FGA FGB FGFR1 FGFR2 FGFR3 FGG FGL2 FKBP1A FLNA FMOD FN1 FOLR1 FOLR2 FRZB FSCN1 FSTL1 FSTL3 FSTL4 FSTL5 FUCA1 FUCA2 GAA GALNT1 GALNT10 GALNT13 GALNT18 GALNT2 GALNT6 GALNT7 GANAB GAP43 GAPDH GART GAS6 GC GDA GDF11 GDI1 GDI2 GFAP GFRA2 GGH GLG1 GLOD4 GM2A GMFB GNAI2 GNPTG GOLIM4 GOLM1 GOT1 GPC1 GPI GPLD1 GPNMB GPR37 GPR37L1 GPX3 GRB2 GRIA4 GRN GSN GSTO1 GSTP1 H2AC14 H4C1 HABP2 HAVCR2 HBA1 HBB HEG1 HEXA HEXB HGFAC HLA-A HLA-C HP HPR HPRT1 HPX HRG HS6ST3 HSP90AB1 HSP90B1 HSPA13 HSPA5 HSPA6 HSPA8 HSPG2 HTRA1 HYOU1 ICAM2 ICAM5 ICOSLG IDS IFI30 IGF2 IGFALS IGFBP2 IGFBP3 IGFBP4 IGFBP5 IGFBP6 IGFBP7 IGLL5 IGSF21 IGSF8 IL1RAP IL6ST IMPA1 ISLR ITGBL1 ITIH1 ITIH2 ITIH3 ITIH4 ITIH5 ITM2B ITM2C JCHAIN KHSRP KIAA0319L KIF20B KIT KLK11 KLK6 KLKB1 KNG1 L1CAM LAMA2 LAMA5 LAMB1 LAMB2 LAMC1 LAMP1 LAMP2 LBP LCAT LCP1 LDHA LDHB LFNG LGALS1 LGALS3 LGALS3BP LGMN LINGO1 LMAN1 LMAN2 LRG1 LRP1 LRP11 LRRC4B LSAMP LTBP1 LTBP2 LTBP4 LUM LY6H LYVE1 LYZ MAN1A1 MAN1C1 MAN2A1 MAN2A2 MANBA MANEAL MANSC1 MASP1 MCAM MDGA1 MDH1 MEGF10 MEGF8 MEGF9 MFAP4 MFGE8 MGAT1 MGP MIF MINPP1 MLEC MMP2 MOG MRC1 MRC2 MSLN MSN MST1 MSTN MYDGF NAXE NBL1 NCAM1 NCAM2 NCAN NDRG2 NDRG4 NECTIN1 NEDD8 NEGR1 NELL2 NEO1 NFASC NICOL1 NID1 NID2 NLGN4X NOTCH3 NPC2 NPDC1 NPEPPS NPTN NPTX1 NPTX2 NPTXR NRCAM NRN1 NRP1 NRXN1 NRXN2 NRXN3 NSF NTM NTNG1 NTRK2 NTRK3 NUCB1 NUCB2 NUTF2 OAF OGN OLFM1 OLFML3 OMD OMG OPCML ORM1 ORM2 OSCAR PAM PAPLN PARK7 PCDH1 PCDH10 PCDH17 PCDH7 PCDH8 PCDH9 PCDHAC2 PCDHGC5 PCMT1 PCOLCE PCSK1 PCSK1N PCSK2 PDGFA PDGFB PDIA3 PDIA6 PDYN PEA15 PEBP1 PEBP4 PENK PFN1 PGAM1 PGK1 PGLS PGLYRP2 PGM1 PI16 PIK3IP1 PITHD1 PKM PLD3 PLD4 PLG PLOD3 PLTP PLXDC1 PLXDC2 PLXNB2 PNOC PODXL2 POMGNT1 PON1 PPIA PPIB PPIC PRAP1 PRCP PRDX1 PRDX2 PRDX6 PRELP PRG4 PRKCSH PRNP PROC PROCR PROS1 PRRT3 PSAP PSAT1 PTGDS PTN PTPRD PTPRF PTPRG PTPRJ PTPRN PTPRN2 PTPRS PTPRZ1 PVALB PVR QDPR QPCT QSOX1 QSOX2 RARRES2 RBM10 RBM5 RBP4 RELN RELT RGMA RGMB RIDA RNASE1 RNASE4 RNASE6 RNASET2 RNPEP ROBO1 ROBO4 RPS27A RTN4R RTN4RL2 S100A6 S100A8 S100B SAA4 SAMHD1 SCG2 SCG3 SCG5 SCRG1 SDCBP SDF4 SELENBP1 SELENOP SELL SEMA3B SEMA3G SEMA4B SEMA6A SEMA6D SEMA7A SERPINA1 SERPINA10 SERPINA3 SERPINA4 SERPINA5 SERPINA6 SERPINA7 SERPINB1 SERPINB6 SERPINC1 SERPIND1 SERPINE2 SERPINF1 SERPINF2 SERPING1 SERPINI1 SEZ6 SEZ6L SEZ6L2 SFRP4 SGCE SH3BGRL SH3BGRL3 SH3BP2 SHBG SHISA5 SIAE SIGLEC14 SIRPA SKP1 SLC38A10 SLC39A10 SLC39A12 SLC3A2 SLIT1 SLITRK1 SLITRK4 SLITRK5 SLPI SMOC1 SNED1 SOD1 SOD2 SOD3 SORCS3 SORL1 SORT1 SPARC SPARCL1 SPINT2 SPOCK1 SPOCK2 SPOCK3 SPON1 SPP1 SPTA1 SPTBN4 SSC5D ST6GAL2 ST6GALNAC1 STC2 STIP1 SULF2 SUSD5 SYNE2 TAGLN TALDO1 TCN2 TF TFRC TGFBI TGFBR3 TGOLN2 THBS2 THBS4 THY1 TIMP1 TIMP2 TKT TMED7 TMEM132A TMEM132C TMEM132D TMSB4X TNFRSF12A TNFRSF21 TNR TNXB TPI1 TPP1 TREM2 TTN TTR TXN TYRO3 UBE2D2 UNC5C VASN VCAM1 VCAN VCL VGF VIM VSIG4 VSTM2A VSTM2B VTN WBP2 WFDC2 WFIKKN2 XXYLT1 XYLT1 YWHAB YWHAE YWHAG YWHAQ YWHAZ ZGRF1
Column: vdaf046_suppl_supplementary_tables_s3.xlsx-baseline_post_matched-gene

Genes (755): A1BG A2M ABCA2 ABHD14A ACTA1 ACTB ACVR1B ADA2 ADAM11 ADAM15 ADAM22 ADAM9 ADAMTS1 ADAMTS4 ADAR ADGRB2 ADGRL1 ADGRL3 AEBP1 AFM AGRN AGT AHCY AHSG AKR1B1 ALCAM ALDH1A1 ALDOA ALDOC AMBP ANG AP2B1 APCS APLP1 APLP2 APOA1 APOA2 APOA4 APOB APOC1 APOC2 APOC3 APOD APOE APOF APOH APOL1 APOM APP ART3 ASAH1 ASPH ATP1B1 ATP6AP1 ATP6AP2 ATRN AXL AZGP1 B2M B3GALNT1 B3GNT2 B4GALT1 B4GAT1 BASP1 BCAN BCHE BGN BLVRB BPGM BPNT2 BSG BTD C16orf89 C1QA C1QB C1QC C1R C1RL C1S C2 C3 C4A C4B C4BPA C4BPB C5 C6 C7 C8A C8B C8G C9 CA1 CA2 CACHD1 CACNA2D1 CACNA2D2 CADM1 CADM2 CADM3 CADM4 CALB1 CALR CALY CAMK2A CAMK2B CAND1 CANT1 CAPG CARTPT CAT CBLN1 CBLN3 CBLN4 CBR1 CCK CCL14 CCN2 CD109 CD14 CD163 CD44 CD55 CD59 CD5L CD9 CDH11 CDH13 CDH15 CDH2 CDH4 CDH5 CDH6 CDH8 CEL CELSR2 CEMIP CFB CFD CFH CFHR1 CFHR2 CFI CFL1 CFP CGREF1 CHGA CHGB CHI3L1 CHI3L2 CHL1 CHRD CHRDL1 CHST10 CHST15 CKB CLEC11A CLEC3B CLIC1 CLIC4 CLN5 CLSTN1 CLSTN3 CLU CNDP1 CNDP2 CNTFR CNTN1 CNTN2 CNTN4 CNTNAP2 CNTNAP4 COCH COL14A1 COL15A1 COL18A1 COL1A1 COL1A2 COL3A1 COL4A2 COL4A5 COL6A1 COL6A3 COLEC12 COMP CORO1A COTL1 CP CPB2 CPE CPN1 CPN2 CPQ CPVL CR1 CRP CRTAC1 CSF1 CSF1R CSNK2A3 CSPG4 CST3 CST6 CSTB CTBS CTSB CTSC CTSD CTSF CTSH CTSL CTSS CTSZ CUTA CXCL12 CXCL16 CYCS CYTL1 DAG1 DBI DCC DCN DDAH1 DEFA3 DGCR2 DKK3 DNER DPP7 DSC2 DSP DYNLL2 ECM1 ECM2 ECRG4 EFCAB14 EFEMP1 EFEMP2 EFNA1 EFNA3 EFNA5 EFNB1 EFNB2 ELN ENDOD1 ENO1 ENO2 ENPP2 EPHA4 EPHA7 EPHB6 ESD EXT2 EXTL2 F10 F11 F12 F13A1 F13B F2 F5 F9 FABP3 FABP5 FAIM2 FAM20C FAM3C FAT2 FBLN1 FBLN2 FBLN5 FBLN7 FBN1 FCGBP FCGR2A FCGR3A FETUB FGA FGB FGFR1 FGFR2 FGFR3 FGG FGL2 FKBP1A FLNA FMOD FN1 FOLR1 FRZB FSCN1 FSTL1 FSTL3 FSTL4 FUCA1 FUCA2 GAA GALNT13 GALNT18 GALNT2 GALNT6 GALNT7 GANAB GAP43 GAPDH GAS6 GC GDA GDI1 GDI2 GFAP GFRA2 GGH GLOD4 GLRX GM2A GMFB GNAI2 GNPTG GOLIM4 GOLM1 GOT1 GPC1 GPI GPLD1 GPNMB GPR37 GPR37L1 GPX3 GRB2 GRIA4 GRN GSN GSS GSTO1 GSTP1 H2AC14 H2BC14 H3-3A H4C1 HABP2 HAVCR2 HBA1 HBB HBD HBG2 HEXA HEXB HGFAC HLA-A HLA-C HP HPR HPRT1 HPX HRG HS6ST3 HSP90AA1 HSP90AB1 HSP90B1 HSPA13 HSPA1B HSPA5 HSPA6 HSPA8 HSPG2 HTRA1 HYOU1 ICAM2 ICAM5 ICOSLG IDS IFI30 IGF2 IGFALS IGFBP2 IGFBP3 IGFBP4 IGFBP5 IGFBP6 IGFBP7 IGLL5 IGSF21 IGSF8 IL1RAP IL6ST IMPA1 ISLR ITIH1 ITIH2 ITIH3 ITIH4 ITIH5 ITM2B JCHAIN KHSRP KIAA0319L KIF20B KIT KLK11 KLK6 KLKB1 KNG1 L1CAM LAMA2 LAMA5 LAMB1 LAMB2 LAMC1 LAMP1 LAMP2 LBP LCAT LCN2 LCP1 LDHA LDHB LFNG LGALS1 LGALS3 LGALS3BP LGMN LMAN1 LMAN2 LRG1 LRP1 LRRC4B LSAMP LTA4H LTBP1 LTBP2 LTBP4 LUM LY6H LYVE1 LYZ MAG MAN1A1 MAN1C1 MAN2A1 MAN2A2 MANBA MANEAL MANSC1 MASP1 MCAM MDGA1 MDH1 MEGF10 MEGF8 MERTK MFAP4 MFGE8 MGAT1 MGP MIF MINPP1 MLEC MMP14 MMP2 MMRN2 MOG MRC1 MSN MST1 MYH9 NAGLU NAXE NBL1 NCAM1 NCAM2 NCAN NDRG2 NECTIN1 NEGR1 NELL2 NEO1 NFASC NICOL1 NID1 NID2 NLGN1 NME2 NPC2 NPDC1 NPEPPS NPTN NPTX1 NPTX2 NPTXR NRCAM NRN1 NRP1 NRXN1 NRXN2 NRXN3 NTM NTNG1 NTRK2 NTRK3 NUCB1 NUCB2 NUTF2 OAF OGN OLFML3 OMD OMG OPCML ORM1 ORM2 OSCAR P4HB PAM PAPLN PARK7 PCDH1 PCDH10 PCDH17 PCDH7 PCDH9 PCDHAC2 PCDHGC3 PCDHGC5 PCMT1 PCOLCE PCSK1N PDGFB PDIA3 PDIA4 PDIA6 PEA15 PEBP1 PEBP4 PENK PFN1 PGAM1 PGK1 PGLS PGLYRP2 PGM1 PI16 PIK3IP1 PITHD1 PKM PLD3 PLG PLTP PLXDC1 PLXDC2 PLXNB2 PNOC PODXL2 POMGNT1 PON1 PPIA PPIB PPIC PRCP PRDX1 PRDX2 PRDX6 PRELP PRG4 PRKCSH PRNP PROC PROCR PROS1 PSAP PSAT1 PTGDS PTN PTPRD PTPRF PTPRG PTPRJ PTPRN PTPRN2 PTPRS PTPRZ1 PVALB PVR QDPR QPCT QSOX1 QSOX2 RARRES2 RBM10 RBP4 REG3A RELN RGMA RGMB RIDA RNASE1 RNASE4 RNASE6 RNASET2 RNF123 RNH1 RNPEP ROBO1 ROBO4 RPS27A RPS4X RTN4R RTN4RL2 S100A6 S100A8 S100A9 S100B SAA1 SAA4 SAMHD1 SCG2 SCG3 SCG5 SCRG1 SDCBP SDF4 SEH1L SELENBP1 SELENOP SELL SEMA3G SEMA4B SEMA6D SEMA7A SERPINA1 SERPINA10 SERPINA3 SERPINA4 SERPINA5 SERPINA6 SERPINA7 SERPINB1 SERPINB6 SERPINC1 SERPIND1 SERPINE1 SERPINE2 SERPINF1 SERPINF2 SERPING1 SERPINI1 SEZ6 SEZ6L SEZ6L2 SGCE SH3BGRL SH3BGRL3 SH3BP2 SHBG SHISA5 SHISA6 SIAE SIGLEC14 SIRPA SKP1 SLC39A10 SLC39A12 SLC3A2 SLC4A1 SLIT1 SLITRK1 SLITRK4 SLPI SMOC1 SNCA SNED1 SOD1 SOD2 SOD3 SORCS3 SORL1 SPARC SPARCL1 SPINT2 SPOCK1 SPOCK2 SPOCK3 SPON1 SPON2 SPP1 SPTA1 SPTAN1 SPTB SPTBN4 SSC5D ST8SIA3 STC2 STX12 SULF2 SUSD5 SYNE2 TAGLN TAGLN2 TALDO1 TCN2 TF TFRC TGFBI TGFBR3 TGOLN2 THBS2 THBS4 THY1 TIMP1 TIMP2 TKT TMED7 TMEM132A TMEM132C TMEM132D TMSB4X TNC TNFRSF12A TNFRSF21 TNR TNXB TPI1 TPP1 TREM2 TTN TTR TUBA1B TUBB4B TXN TYRO3 UBE2L3 UBE2N UCHL1 VASN VCAM1 VCAN VCL VGF VIM VSIG4 VSTM2A VSTM2B VTN VWF WARS1 WBP2 WFDC2 WFIKKN2 XYLT1 YWHAB YWHAE YWHAG YWHAH YWHAQ YWHAZ ZGRF1
Column: vdaf046_suppl_supplementary_tables_s3.xlsx-early_never-gene

Genes (783): A1BG A2M ABCA2 ABHD14A ACTA1 ACTB ACVR1B ADA2 ADAM11 ADAM15 ADAM22 ADAM9 ADAMTS1 ADAMTS4 ADGRB1 ADGRB2 ADGRL1 ADGRL3 AEBP1 AFM AGRN AGT AHCY AHSG AKR1B1 ALCAM ALDH1A1 ALDOA ALDOC AMBP ANG ANPEP ANXA5 AP2B1 APCS APLP1 APLP2 APOA1 APOA2 APOA4 APOB APOC1 APOC2 APOC3 APOD APOE APOF APOH APOL1 APOM APP ART3 ASAH1 ASPH ATP1B1 ATP6AP1 ATP6AP2 ATRN AXL AZGP1 B2M B3GALNT1 B3GNT2 B4GALT1 B4GAT1 BASP1 BCAN BCHE BGN BPNT2 BSG BTD C16orf89 C1QA C1QB C1QC C1R C1RL C1S C2 C3 C4A C4B C4BPA C4BPB C5 C6 C7 C8A C8B C8G C9 CA1 CA10 CA2 CA4 CACHD1 CACNA2D1 CACNA2D2 CACNA2D3 CADM1 CADM2 CADM3 CADM4 CALB1 CALR CALY CAMK2A CAMK2B CAMK2D CANT1 CAPG CARTPT CAT CBLN1 CBLN3 CBLN4 CBR1 CCK CCL14 CCN2 CD109 CD14 CD163 CD248 CD44 CD55 CD59 CD5L CD9 CD99L2 CDH11 CDH13 CDH15 CDH2 CDH4 CDH5 CDH6 CDH8 CEL CELSR2 CFB CFD CFH CFHR1 CFHR2 CFI CFL1 CFP CGREF1 CHGA CHGB CHI3L1 CHI3L2 CHL1 CHRD CHRDL1 CHST10 CHST15 CKB CLEC11A CLEC3B CLIC1 CLIC4 CLN5 CLSTN1 CLSTN3 CLU CNDP1 CNTFR CNTN1 CNTN2 CNTN3 CNTN4 CNTN6 CNTNAP2 CNTNAP4 COCH COL14A1 COL15A1 COL18A1 COL1A1 COL1A2 COL3A1 COL4A2 COL4A5 COL6A1 COL6A3 COLEC12 COMP COTL1 CP CPB2 CPE CPN1 CPN2 CPQ CPVL CR1 CRP CRTAC1 CSF1 CSF1R CSPG4 CST3 CSTB CTBS CTSB CTSC CTSD CTSF CTSH CTSL CTSO CTSS CTSZ CUTA CXCL12 CXCL16 CYCS CYTL1 DAG1 DBI DCC DCN DDAH1 DEFA3 DGCR2 DKK3 DNER DPP6 DPP7 DSC2 DSG2 DSP DYNLL2 ECM1 ECM2 ECRG4 EFCAB14 EFEMP1 EFEMP2 EFNA1 EFNA3 EFNA5 EFNB1 EFNB2 ELN ENDOD1 ENO1 ENO2 ENPP2 ENPP5 EPHA10 EPHA4 EPHA7 EPHB6 ERAP1 ESAM ESD EXT2 EXTL2 F10 F11 F12 F13A1 F13B F2 F5 F9 FABP3 FABP5 FAIM2 FAM20C FAM3C FAT2 FBLN1 FBLN2 FBLN5 FBLN7 FBN1 FCGBP FCGR2A FCGR3A FETUB FGA FGB FGFR1 FGFR2 FGFR3 FGG FGL2 FLNA FMOD FN1 FOLR1 FRZB FSCN1 FSTL1 FSTL3 FSTL4 FSTL5 FUCA1 FUCA2 GAA GALNT10 GALNT13 GALNT18 GALNT2 GALNT6 GALNT7 GANAB GAP43 GAPDH GAS6 GC GDA GDF11 GDI1 GDI2 GFAP GFRA2 GGH GLOD4 GLRX GM2A GMFB GNAI2 GNPTG GOLIM4 GOLM1 GOT1 GPC1 GPI GPLD1 GPNMB GPR37 GPR37L1 GPX3 GRB2 GRIA4 GRN GSN GSS GSTO1 GSTP1 H2AC14 H2BC14 H3-3A H4C1 HABP2 HAVCR2 HBA1 HBB HBD HBG2 HEXA HEXB HGFAC HLA-A HLA-C HP HPR HPRT1 HPX HRG HS6ST3 HSP90AA1 HSP90AB1 HSP90B1 HSPA13 HSPA1B HSPA5 HSPA6 HSPA8 HSPG2 HTRA1 HYOU1 ICAM2 ICAM5 ICOSLG IDS IFI30 IGF2 IGFALS IGFBP2 IGFBP3 IGFBP4 IGFBP5 IGFBP6 IGFBP7 IGLL5 IGSF21 IGSF8 IL6ST IMPA1 ISLR ITIH1 ITIH2 ITIH3 ITIH4 ITIH5 ITM2B ITM2C JCHAIN KHSRP KIAA0319L KIF20B KIT KLK11 KLK6 KLKB1 KNG1 L1CAM LAMA2 LAMA5 LAMB1 LAMB2 LAMC1 LAMP1 LAMP2 LBP LCAT LCN2 LCP1 LDHA LDHB LFNG LGALS1 LGALS3 LGALS3BP LGMN LINGO1 LMAN1 LMAN2 LRG1 LRP1 LRP11 LRRC4B LSAMP LTBP1 LTBP2 LTBP4 LUM LY6H LYVE1 LYZ MAG MAN1A1 MAN1C1 MAN2A1 MAN2A2 MANBA MANEAL MANSC1 MARCKS MASP1 MCAM MDH1 MEGF10 MEGF8 MERTK MFAP4 MFGE8 MGAT1 MGP MIF MINPP1 MLEC MMP14 MMP2 MMRN2 MOG MRC1 MRC2 MSLN MSN MST1 MYDGF MYH9 NAGLU NAXE NBL1 NCAM1 NCAM2 NCAN NDRG2 NECTIN1 NEGR1 NELL2 NEO1 NFASC NICOL1 NID1 NID2 NLGN1 NME2 NPC2 NPDC1 NPEPPS NPTN NPTX1 NPTX2 NPTXR NRCAM NRN1 NRP1 NRP2 NRXN1 NRXN2 NRXN3 NSF NTM NTNG1 NTRK2 NTRK3 NUCB1 NUCB2 NUTF2 OAF OGN OLFM1 OLFML3 OMD OMG OPCML ORM1 ORM2 OSCAR P4HB PAM PAPLN PARK7 PCDH1 PCDH10 PCDH17 PCDH7 PCDH9 PCDHAC2 PCDHGC3 PCDHGC5 PCMT1 PCOLCE PCSK1 PCSK1N PCSK2 PDGFB PDIA3 PDIA4 PDIA6 PDYN PEA15 PEBP1 PEBP4 PENK PFN1 PGAM1 PGK1 PGLS PGLYRP2 PGM1 PI16 PIK3IP1 PITHD1 PKM PLD3 PLD4 PLG PLOD1 PLTP PLXDC1 PLXDC2 PLXNB2 PNOC PODXL2 POMGNT1 PON1 PPIA PPIB PPIC PRCP PRDX1 PRDX2 PRDX6 PRELP PRG4 PRKCSH PRNP PROC PROCR PROS1 PRRT3 PSAP PSAT1 PTGDS PTN PTPRD PTPRF PTPRG PTPRJ PTPRK PTPRN PTPRN2 PTPRS PTPRZ1 PVALB PVR QDPR QPCT QSOX1 QSOX2 RAN RARRES2 RBM10 RBM5 RBP4 REG3A RELN RELT RGMA RGMB RIDA RNASE1 RNASE4 RNASE6 RNASET2 RNF123 RNH1 RNPEP ROBO1 ROBO4 RPS27A RPS4X RTBDN RTN4R RTN4RL2 S100A6 S100A8 S100A9 S100B SAA1 SAA4 SAMHD1 SCG2 SCG3 SCG5 SCRG1 SDCBP SDF4 SEH1L SELENBP1 SELENOP SELL SEMA3G SEMA4B SEMA6A SEMA6D SEMA7A SERPINA1 SERPINA10 SERPINA3 SERPINA4 SERPINA5 SERPINA6 SERPINA7 SERPINB1 SERPINB6 SERPINC1 SERPIND1 SERPINE2 SERPINF1 SERPINF2 SERPING1 SERPINI1 SEZ6 SEZ6L SEZ6L2 SFRP4 SGCE SH3BGRL SH3BP2 SHBG SHISA5 SHISA6 SIAE SIGLEC14 SIRPA SKP1 SLC39A10 SLC3A2 SLC4A1 SLIT1 SLITRK1 SLITRK4 SLITRK5 SLPI SMOC1 SNCA SNED1 SOD1 SOD2 SOD3 SORCS3 SORL1 SPARC SPARCL1 SPINT2 SPOCK1 SPOCK2 SPOCK3 SPON1 SPON2 SPP1 SPTA1 SPTB SPTBN4 SSC5D ST6GAL2 ST6GALNAC1 ST8SIA3 STC2 SULF2 SUSD5 SYNE2 TAGLN TALDO1 TCN2 TF TFRC TGFBI TGFBR3 TGOLN2 THBS2 THBS4 THY1 TIMP1 TIMP2 TKT TMED7 TMEM132A TMEM132C TMEM132D TMSB4X TNC TNFRSF12A TNFRSF21 TNR TNXB TPI1 TPP1 TREM2 TTN TTR TUBA1B TUBA1C TUBB4B TWSG1 TXN TYRO3 UBE2L3 UCHL1 UNC5C VASN VCAM1 VCAN VCL VGF VIM VSIG4 VSTM2A VSTM2B VTN VWF WBP2 WFDC2 WFIKKN2 XYLT1 YWHAB YWHAE YWHAG YWHAQ YWHAZ ZGRF1
Column: vdaf046_suppl_supplementary_tables_s3.xlsx-tumor_burden-gene

Paper: PMC12048878 (part 2 of 2)
